Paper: PMC9248237
Source: Rummagene, which extracts columns of genes from supplementary tables. Genes are given as human symbols even where the study used another organism, and not in the table's order.

Column: pathol-2022-03-221.nxml--Oncogene
Caption: KRAS gene. The two independent variants were confirmed on IGV, suggesting molecularly independent clones (**Tab. I**)  Molecular profiling of the present caseALKEGFRBRAFPIK3CANRASKRASC.38G>A;p(Gly13Asp)
Genes (6): ALK BRAF EGFR KRAS NRAS PIK3CA
